Gene lists read by software from the paper's tables and supplementary files (Rummagene). Names were converted to human gene symbols, whatever the organism studied; row order is not kept.

Genes (6): PTPRC CD44 NT5E THY1 MCAM PECAM1
Column: ELSC-22-619-s001.docx-0-Antibody
Caption: Cells were incubated with various combinations of fluorochrome‐labelled antibodies (Table **S1**)  SUPPORTING INFORMATION  Click here for additional data file

Genes (11): TNMD TBP COL3A1 COL1A1 EGR1 TNC EIF2B1 EGR2 SCX MKX HPRT1
Column: ELSC-22-619-s001.docx-1-Gene
Caption: Cells were incubated with various combinations of fluorochrome‐labelled antibodies (Table **S1**)  SUPPORTING INFORMATION  Click here for additional data file

Paper: PMC9550738
